Paper: PMC11119915
Source: Rummagene, which extracts columns of genes from supplementary tables. Genes are given as human symbols even where the study used another organism, and not in the table's order.

Column: cimb-46-00288.nxml-Table_2-Gene
Genes (15): CFB, CFH, ADAMTS13, CFI, C3, MASP1, LRP1, CFHR3, MTHFR, C6, CD40LG, C9, ITGAM, CFHR5, CFHR1
